Paper: PMC8780245
Gene lists read by software from the paper's tables and supplementary files (Rummagene). Names were converted to human gene symbols, whatever the organism studied; row order is not kept.

Column: 10020_2022_431_MOESM1_ESM.docx-0-Genes
Caption: Total RNA was extracted from splenic CD**1**  Additional file 1: Figure S1. Fasting blood glucose and blood lipids level in mice were tested. Figure S2. Detection of CD11c+ cells purity by flow cytometry. Figure S3. The co-staining of PKC beta isoforms and RAGE with CD11c. Figure S4. Knockdown of PKCβ1 significantly inhibited the immune maturation of DCs. Figure S5. Plasma glucose, body weight and blood lipids were measured. Table S1. List of primers used in quantitative RT-PCR
Genes (8): CCR7, VCAM1, IL6, ICAM1, IL10, CCL4, CXCR4, IL4
